Gene lists read by software from the paper's tables and supplementary files (Rummagene). Names were converted to human gene symbols, whatever the organism studied; row order is not kept.

Genes (828): ABCB9, ABRACL, ACAP2, ACOT13, ACTB, ACTG1, ADAM10, ADAM15, ADD3, ADI1, AFF3, AGA, AHR, AIM2, AIRE, AK2, AK3, AKR1A1, ALG14, ALG5, ANAPC11, ANKRD30B, ANXA2, ANXA2R, AP1S2, APOBEC3G, APRT, AQP3, ARF4, ARFGAP3, ARHGAP25, ARL5A, ARL6IP5, ARPC2, ARPC4, ARPC5, ARPP19, ASB3, ASNS, ATOX1, ATP1B3, ATP5IF1, ATP5MC1, ATP5ME, ATP5MF, ATP5MG, ATP5PB, ATP5PF, ATP5PO, ATP6AP2, ATP6V0E1, ATP6V1D, B2M, BACC1, BACH1, BBIP1, BCAS4, BET1, BIRC3, BLZF1, BOLA2, BOLA3, BST2, BTG1, BUD23, BZW2, C10orf67, C1GALT1C1, C1orf162, C1orf50, C21orf91, C6orf62, C8orf76, CALM2, CALML4, CALR, CANX, CAPG, CARHSP1, CASP1, CASP3, CAV1, CCDC117, CCDC126, CCDC167, CCDC32, CCDC59, CCNC, CCND2, CCND3, CCR2, CCT6A, CD19, CD1C, CD38, CD52, CD53, CD58, CD68, CD74, CD83, CD86, CDAN1, CDKN2D, CDKN3, CDV3, CEMIP2, CENPN, CENPW, CEP19, CEP20, CERK, CHAC2, CHCHD1, CHCHD2, CHMP5, CHMP6, CIAO2A, CIB1, CISD2, CITED2, CKLF, CKS2, CLDND1, CLPTM1, CLPTM1L, CMC2, CMKLR2, CMTR2, CNIH1, CNIH4, CNPY2, COA1, COA8, COCH, COMMD1, COMMD3, COMMD4, COPB1, COX16, COX17, COX5A, COX5B, COX6A1, COX6C, COX7A2, COX7A2L, COX7B, COX8A, COXFA4, CPNE5, CRCP, CRELD2, CREM, CRLS1, CSF2RA, CSK, CTCFL, CTSH, CYB561A3, CYC1, CYP20A1, DAD1, DARS1, DAZAP2, DCTN6, DDOST, DDX19A, DEF8, DENND11, DERA, DERL2, DHRS9, DIABLO, DIAPH1, DNAJA1, DNAJB11, DNAJB9, DNAJC3, DNAJC7, DPM3, DPYSL2, DRAM2, DRAP1, DSTN, DUSP23, DUSP5, DYNLL1, DYNLT2B, EAF2, EBAG9, EBNA1BP2, EBPL, EDEM2, EED, EEF1B2, EEF1E1, EEIG1, EHD1, EIF1AX, EIF2AK4, EIF4A1, ELK1, ELK4, ELL2, ELOB, ELOC, ELOVL5, EMC3, EMC4, EMC6, EMC7, ENSA, ENY2, ERLEC1, ETF1, EVI2A, EVI2B, EXOC1, EXOSC7, EZH2, EZR, FABP5, FAHD2B, FAM193B, FBXO11, FBXW7, FCAR, FCF1, FCRL1, FCRL3, FDFT1, FGD2, FHL2, FIS1, FKBP11, FKBP14, FKBP1A, FKBP3, FOLR1, FOXO1, FOXP1, FRMD8, FXYD5, GABARAPL2, GAPT, GCSH, GDI2, GFPT1, GGH, GINS2, GLMP, GLRX, GLRX2, GLRX5, GMFG, GMNN, GNA13, GNB4, GPR183, GPX1, GRAP, GRIPAP1, GRK5, GSDMB, GSTK1, GSTO1, GSTP1, GTF2A1, GTF2A2, GTPBP8, GUCD1, GUK1, H1-2, H1-4, H1-5, H2AC12, H2AC13, H2AC14, H2AC17, H2AC18, H2AC19, H2AC20, H2AC21, H2AC25, H2AC4, H2AC7, H2AC8, H2AJ, H2AZ1, H2BC11, H2BC12, H2BC14, H2BC17, H2BC3, H2BC9, H3C1, H3C11, H3C13, H3C14, H3C15, H3C2, H3C3, H3C4, H3C7, H3C8, H4C1, H4C11, H4C12, H4C13, H4C14, H4C15, H4C16, H4C2, H4C3, H4C5, H4C6, H4C8, H4C9, HAUS2, HAX1, HEBP2, HERPUD1, HIBCH, HIGD1A, HLA-A, HLA-DMA, HLA-DPA1, HLA-DQA1, HLA-DRA, HLA-F, HM13, HMGB2, HMGN3, HNRNPA0, HNRNPH1, HNRNPK, HPCAL1, HSD17B4, HSH2D, HSP90B1, HSPA13, HSPD1, IFI27L1, IFI27L2, IFI30, IFNAR2, IFT20, IGLL1, IHH, IKZF2, IL10, IL17RD, IL4R, IMP4, INPPL1, INTS13, IRF4, ISG15, ISG20, ITGAE, ITGB1, ITGB2, ITGB7, ITM2C, ITPA, JCHAIN, JHY, JTB, KAT6A, KDELR1, KDELR2, KIAA0408, KLHL14, KLHL5, KRTCAP2, KYNU, LARP1B, LAT2, LBH, LBR, LDHA, LEP, LGALS1, LGALS3, LITAF, LLGL1, LMOD3, LRR1, LRRFIP1, LSM3, LSM5, LTAP1, LTB, MAGEH1, MAN1A1, MANEA, MANF, MAPK3, MBNL2, MBTD1, MCEE, MCM8, MCTS1, MCUR1, MEF2C, MFSD11, MGAT2, MGAT4A, MGST2, MIF, MIX23, MMADHC, MMGT1, MND1, MOB1A, MORF4L2, MPC1, MPC2, MPV17L, MRPL14, MRPL18, MRPL22, MRPL23, MRPL27, MRPL32, MRPL36, MRPL37, MRPL41, MRPL45, MRPL48, MRPL51, MRPL53, MRPL58, MRPS15, MRPS17, MRPS24, MRPS27, MRPS28, MRPS31, MRPS33, MS4A1, MSL2, MTDH, MTX2, MX1, MYADM, MYDGF, MYL12A, MYL6, MYO3B, MZT1, NAA38, NAA50, NAP1L1, NARS2, NCBP2, NCF2, NDFIP2, NDUFA1, NDUFA11, NDUFA13, NDUFA2, NDUFA7, NDUFA9, NDUFAB1, NDUFAF2, NDUFB10, NDUFB11, NDUFB2, NDUFB3, NDUFB4, NDUFB6, NDUFB7, NDUFB8, NDUFB9, NDUFC1, NDUFS5, NDUFS8, NDUFV2, NECAP2, NET1, NGRN, NHP2, NME1, NOC3L, NOP10, NOPCHAP1, NPM3, NR3C1, NSMCE2, NSMCE4A, NT5C, NTAN1, NTRK1, NUCB2, NUCKS1, NUDT5, NXT2, OAZ1, OSTC, OTUD1, P2RY14, P4HB, PAQR7, PARK7, PARP8, PARPBP, PATE2, PCDHB9, PCLAF, PCMT1, PCMTD1, PCNA, PDE4B, PDIA4, PDIA6, PEA15, PEBP1, PERP, PFN1, PGAM1, PHACTR1, PHF21A, PHPT1, PICALM, PIGF, PIGM, PIGX, PIM2, PKHD1L1, PLAAT2, PLAC8, PLEKHA2, PMVK, PNPT1, POLE3, POLR2F, POLR2H, POLR2J2, POLR2J3, POMP, POP5, POTEM, PPA1, PPFIBP1, PPIAL4A, PPIB, PPIG, PPM1K, PPP2R5C, PPP6R1, PRDM1, PRDX1, PRDX3, PRDX4, PRDX5, PREB, PRKACB, PRKAG1, PRKCB, PRRC2C, PRRG4, PSAT1, PSMA1, PSMA3, PSMA4, PSMA5, PSMA6, PSMB2, PSMB3, PSMB4, PSMB6, PSMC2, PSMD14, PSME1, PSME2, PTGR2, PTPN1, PTPN4, PTS, PTTG1, PTTG2, RAB5IF, RABAC1, RAC2, RALA, RAN, RANBP1, RASGRP1, RASGRP2, RASSF6, RAX2, RBIS, RBX1, RCC2, RFTN1, RHBDL2, RHEB, RHOA, RHOT1, RIPK2, RNASET2, RNF114, ROMO1, RPA3, RPL23A, RPL24, RPL26L1, RPL27A, RPL34, RPL6, RPLP0, RPN1, RPN2, RPS21, RPS27L, RPS29, RPS6KB2, RRAGB, RRAGD, S100A10, SAE1, SAR1B, SAT1, SCFD1, SCIMP, SCO2, SDF2L1, SEC11A, SEC11C, SEC13, SEC61B, SEC61G, SELENOK, SELENOS, SEMA3E, SERF2, SERPINB1, SERPINB6, SERPINB9, SESN1, SESN3, SF1, SF3B5, SF3B6, SFT2D1, SGK1, SHROOM4, SIGLEC6, SIVA1, SLAMF6, SLAMF7, SLC15A4, SLC25A3, SLC25A39, SLC25A4, SLC33A1, SLC35B1, SLC39A8, SLC44A1, SLC4A5, SLC5A8, SLIRP, SMIM14, SNAPC1, SNAPC3, SNRPA1, SNRPD2, SNRPE, SNRPF, SNRPG, SNX11, SNX3, SP110, SPAST, SPCS1, SPCS2, SPCS3, SPN, SRGN, SRP14, SRP19, SRP54, SRPRB, SSB, SSR1, SSR3, SSR4, ST6GAL1, STAMBPL1, STOML2, STRIP2, STT3A, STT3B, SUB1, SUCLG1, SUN2, SYF2, SYNJ2BP, SYPL1, TAF10, TAGAP, TAGLN2, TANK, TBC1D10C, TBC1D32, TBCB, TCEA1, TCL1A, TDG, TDP1, TDRD1, TEAD2, TENT5C, TEX30, TEX9, TFDP1, TGFBR2, TIMD4, TIMM23, TIMM8B, TIMMDC1, TKT, TLR10, TMA7, TMCO1, TMED2, TMED7, TMEM106A, TMEM141, TMEM147, TMEM14B, TMEM154, TMEM165, TMEM167A, TMEM179B, TMEM208, TMEM234, TMEM256, TMEM258, TMEM267, TMF1, TMSB10, TMSB4X, TNF, TNFRSF17, TNFRSF1B, TNFSF14, TNFSF15, TNNI2, TNPO2, TOMM5, TOMM6, TP53INP1, TPRKB, TPST2, TRABD, TRAM1, TRAPPC2L, TRAPPC6A, TRIB1, TRMT112, TSLIG1, TSPAN13, TST, TTC9C, TUBA1B, TVP23B, TXN, TXNDC11, TXNDC12, TXNDC17, TXNDC5, TYMS, UAP1, UBA5, UBE2E1, UBE2E2, UBE2G1, UBE2J1, UBE2N, UBE2T, UBL5, UBQLN2, UNC50, UQCC2, UQCRB, UQCRFS1, UQCRH, UQCRHL, UQCRQ, VBP1, VDAC3, VNN2, VPS41, WARS1, WDR26, WIPF1, WIPI1, WSB1, XAF1, XBP1, XRCC2, XRCC6, YBX3, YIF1B, YIPF6, YRDC, YWHAE, YWHAH, ZC3HAV1L, ZFP36L1, ZNF217, ZNF223, ZNF320, ZNF394, ZNF43, ZNF483, ZNF493, ZNF593, ZNF669, ZNF69, ZNF716, ZNF773, ZNF786, ZNG1F, ZNHIT1
Column: NIHMS800610-supplement-2.xlsx-Sheet1-Gene

Paper: PMC5054979
